Paper: PMC6693360 (part 2 of 2)
Gene lists read by software from the paper's tables and supplementary files (Rummagene). Names were converted to human gene symbols, whatever the organism studied; row order is not kept.

Column: Datasheet_1.xlsx-Con_Turquoise__gene_C1-Ensemble
Caption: 2 . Genes assigned to each human or canine module are provided in the **Supplementary Sheets 1–11**  Click here for additional data file
Genes (920): TIMM8A RSL24D1 LGALS3 EIF4A3 SEPHS1 RASSF4 TIMM10 CCT5 CDC6 TMEM33 JPT1 ENOX2 PSMD3 PFKL FAM3C NUP43 FBN1 HEBP1 HSF2 FOXM1 POP5 NUP85 FBLN5 POLR3F ODC1 ANP32E COX7A2L MAP3K12 SPARC OBI1 ITGA5 FEN1 METTL3 NOL11 CENPM ACTA2 AATF DPYSL3 C1GALT1C1 BUD31 NBR1 SLC25A40 PRAF2 CXADR BAZ1A SLIRP U2SURP SLC35A5 SRP19 LMAN1 KLF6 SULF1 RPUSD2 TXNL4A NOP16 BNIP1 SASH1 KDM1A SSH3 ZNF639 FXN PLEKHO2 CDKN3 TBC1D31 TMX1 NXPH3 NASP RANBP1 GSTK1 RAD54L CEP76 ANP32A RARS1 SMC1A NAA15 ASPN CAST NELFCD TGM2 MYG1 RHOT2 KIF2C WDR74 BRCA2 PRPSAP2 PPID TENM3 BYSL LIG3 LSM7 TOP1 HNRNPF NCAPH SYNPO MNAT1 FOLR2 MRPS7 FANCG UBAP2L WDCP NGDN CDC7 CILK1 TSC22D2 RPF1 RUVBL2 SAMD4A MED7 PDPN KCNMB1 MED9 SLC35F2 PIKFYVE ABCE1 COQ7 PPP2R3C TRAF3IP2 THAP1 U2AF2 CKAP5 TCF25 CDK5RAP1 POLR2F CTH CD81 REXO5 VANGL1 PITPNA RPA3 RARA MRPL19 MTNAP1 HNRNPA0 TUBB ACTL6A GINS3 SARAF MAFF PODNL1 BMP1 TIMM9 PRKAG2 INTS14 DNAJB4 TUBGCP4 PCSK7 GPATCH4 CKAP2 TMEM9B LPP CD63 SYNE1 VRK1 EML4 SSB CSTF1 RIT1 NUP107 TAGLN SERINC1 RSU1 ACACB MRPL18 UBE2K S100A6 RPA2 PSMB2 ZC3H14 NONO EXOSC8 ZMPSTE24 METAP2 EIF2B3 ZNF146 FEZ1 MIS18BP1 CCNG1 YTHDF3 RIN2 RNF14 EMC1 CPSF6 PSMC3IP TGFBR2 NAP1L1 DCPH1 DPT KATNA1 HPF1 TRAK1 TMEM106C USP10 INTS12 NHP2 SCYL3 COL1A2 APEX2 RNF13 CCNH UBA2 PMPCA PDHX NDFIP1 NPM3 PPM1G WIPI1 UBE2E1 SNX2 NDUFA5 FOXO1 SNX3 PARP1 AIFM1 SLC25A32 PALS2 ZWINT GTPBP4 TOMM22 SMC6 EPAS1 A2M MTHFD1 TUBD1 RFC3 EMC8 TOMM70 MFAP4 EIF2S1 NSL1 KHDRBS1 ASF1A WBP11 PAK3 MRPL22 ITGB5 NUP88 PNO1 QRSL1 UTP3 SNRPD1 TXNRD1 E2F3 PAPOLA SIRT1 CENPA PGM1 CCNB2 MRPL20 VPS13D FAM89B ERH YIPF2 TOPBP1 BTBD3 ANP32B CSE1L UTP6 ACE PDCD11 RPAP3 COL3A1 TIMM17A MAP1LC3B PHB2 PSMB7 DDX46 ZBED8 JUNB EPHX1 CNTRL RPP30 SLC25A5 PEX13 SERPINF1 MCM7 NUP153 TOE1 MYL12B DKK3 LAMB2 PSMD12 DDX21 ATP5MC3 DNM1 NUP37 SART3 TTF2 MYL12A PSMD4 FBXO28 NDC1 NSUN3 DPH2 FYCO1 SS18 MRM2 SVIL GNL2 LACTB2 PTCD3 TBC1D17 DEK MRPL58 ABR PRPS2 RERE TPX2 BRCA1 POLH MYH9 GPN3 GNAI2 IL13RA1 ADD1 RAD1 SKIC3 RRAS TNFAIP2 ADAMTS12 SINHCAF LSM12 WEE1 CDC23 SERBP1 LRPPRC GAK PRSS8 ORC1 TACC2 SLC5A6 MRPL46 TIGAR RRP9 SRSF7 LSM3 DDX39A POLA1 STK26 PSMD11 JUP FBL S100A4 SDF4 KIDINS220 PBK NDUFAF4 CYB5R3 TLN1 NFE2L1 PTPRM RIOK2 FKBP3 IREB2 WDR62 DCN BCAS2 OS9 LIFR DDX1 RAB23 TTI1 CCDC86 HDAC2 PSMD14 HCCS ELOC VPS37C ELAC2 HK1 HNRNPM MED28 SAE1 PARP2 ANGPTL2 PTTG1 DFFB AKIRIN1 UMPS DHX9 OXR1 CTTN SMPD1 TPMT ORC2 MYO1C COMMD8 ZNHIT6 ADAMTSL4 POLR1C SVEP1 PITRM1 POLR3B POLA2 NDUFAF7 NFU1 RFC1 EMP3 RBM15 AHSA1 JAM3 PNPLA2 PHF20L1 MRPL24 PSME4 UXT NUP50 KDM2A TFDP1 PFKFB3 SPART KIF23 MTFR1 FAXDC2 ZNHIT3 TMEM97 NAA35 UTP20 MRGBP PSMC2 WDR12 COL6A3 EZH2 CEP43 ARSA MTX2 NSDHL SKI ZW10 NUP160 OSBPL11 CALCOCO2 EXOC3 FBXO22 RNASEH1 ATOSB YPEL5 CTPS1 RANGAP1 TNS1 AURKB PDS5A ADCY7 CAMK2A NAT10 KIF11 PRPF40A RFC5 DLC1 IMMT ANAPC10 CCDC59 CAVIN3 NDRG1 NUDC PBXIP1 LARS2 LRRC8B MYL9 NDUFA8 SCP2 MRPS12 RFC2 GABPA ITPKC VPS39 POLE3 PNISR OSGEP HSPA9 FTSJ1 VPS28 PPP2R1B WASF2 FANCI IPPK TEX30 KLHL5 UBXN8 SPTAN1 DNAJA3 ILK SNRPB2 U2AF1 CASP2 CCT4 SYNCRIP DEPDC1 MSH2 NOP2 NDRG4 ZDHHC13 TIMP3 CYCS SIN3B MYO1D SLC25A13 CWF19L1 SNRPD3 LMO4 PUM3 SEC24B SSRP1 IGFBP7 CRY2 COPS6 SELENOW HNRNPA2B1 CHMP2A GEMIN2 RAD51 PCNA DHX15 MOCS3 MRTO4 CCN2 TOP2B BUB3 ILF2 HAUS6 GEMIN6 VAPB MRPL35 HNRNPR C1R TSPO IPO4 EXOSC9 PRMT5 AMZ2 CKS2 RYR3 STUB1 TDG NSD2 HMGB3 MLXIP EIF3I SERINC3 C1D CLIC4 ZNF688 CAD CHRDL1 AGO3 AASDHPPT TMEM230 MRPS27 DNM1L CBX7 PRKD3 EIF2S2 ITCH PDCD5 POLG2 GABARAP DARS2 ADNP RRP1B RNFT1 E2F2 RAB2A CAPN1 ACOT13 AP1S2 TPRKB BIRC5 SREK1 BUB1 SAXO6 PARP12 MUC1 RSL1D1 PPP1R8 NEIL3 ZDHHC7 TSC22D3 CRIP1 BLMH SLBP DCAF13 QTRT2 NKRF SIDT2 EIF3H RABAC1 SMCHD1 ABCF1 MKKS MBD1 HMGB2 ATG7 ACTN4 EIF5A2 MBP MTO1 MMACHC DAP3 CIAO1 MARCHF2 TPST1 ORC4 PSMB4 CIRBP NRDC THG1L SMG5 AURKA DRAM1 HSPA4 CAPN2 DR1 VPS72 TAF11 CIAPIN1 DNAJA1 PTRH2 TARS1 FTSJ3 NUSAP1 ECM2 RNF2 FHL3 ARMCX1 DZIP1 GOLGB1 RBM10 PCOLCE OPTN TEFM DDX17 TACC1 ANXA11 LTBP2 WDR77 G3BP1 RBPJ FHIP2B ATP2B4 BLM RHEB CASP3 CCT2 BRIX1 ZFYVE21 MCM10 CYBC1 COX5A BARD1 RFX3 MMP2 YES1 HERPUD1 ASAH1 DMAC2 PPRC1 CCT8 ERI2 FIP1L1 GMNN DNTTIP2 METTL9 EFEMP2 ZHX3 PPA1 AAK1 PIP4K2B WBP1L GNG12 ORC6 POSTN SNRNP40 ZRSR2 MSRA ATP5F1B APLP2 FGFR1 WDR43 PAK1IP1 COL1A1 BCOR WRAP73 FKBP15 JCAD HIKESHI ATP5MC1 CMAS CALHM2 SPOCK2 IQCB1 POLD3 IQGAP1 SEC23B SS18L1 HCFC2 SMC4 METAP1 TSN APPL2 PRPF3 PSMD8 PSMB5 GRK6 TTLL5 AUNIP SUPT16H PSMC1 IGFBP6 NTAQ1 FUS ACTR3B CRYL1 PRNP MVP PSMC4 CDCA4 ENOPH1 CSTF3 AKAP13 NEK2 TMA16 RAB11B CENPC GRINA SLC35D1 UTP18 TCEA2 EZH1 HMBS SFXN3 FAM114A1 CHMP1A MRPS17 LOXL2 TMEM38B MRPS18B HMGCR FGF7 MIIP SLC35B1 VDAC2 ZFR CCT3 PSME3 RSF1 IST1 TMPO URB2 PUS7L APPBP2 CEP85 CTSF ATIC MFN1 JMJD6 NUDT15 COL15A1 PCMTD2 CDC25A DET1 CCT6A SRSF1 FKBP4 SRSF3 SUCLG1 RUSC1 ELP4 CCNT2 INSIG2 TBC1D22A TSPYL2 TRIT1 AUP1 ZFP64 SLC4A1AP RPS6KB1 CNOT6 RRM1 MOCS2 ENTREP3 CALD1 LGALS1 STMN1 ARL6IP5 NAE1 PRIM2 RRM2 ELOA MACIR NDUFA9 SDHB HMGN1 HSPH1 COPS3 BZW2 HGSNAT CDKN1A AHCY NAA60 EXOSC7 MRPS28 ZFAND5 PSMA3 PSIP1 DIS3 COPS5 PIGF POP7 MSH6 PLA1A SUV39H1 RAE1 RUSC2 GSPT1 SLC30A9 PRPS1 GADD45A RANBP9 HINFP NUP205 RHBDF1 UNG TYMS MRPS30 YIPF5 NUP93 LIMA1 AP2A2 EFCAB11 FIG4 MYBL2 NFAT5 COL6A1 MIS12 CHUK ELAVL1 NR3C1 KIF15 CDKN2C MRPL44 MRPL15 HNRNPD NUCLEOLIN NCAPD2 CDCA8 MED31 MRPL39 KIF1C NOL7 UPF3B RAD51C ACTR6 NCAPG STIP1 MPHOSPH6 DDX23 RBM28 LDAH RDH11 ATP5PB DPM1 ALG9 APOD CDK16 SHCBP1 TMEM127 NFYA NCAPD3 ANXA5 NUP133 SRSF6 BGN DYNLL1 MRPS31 CAVIN1 GATA3 SAP30BP CHD3 VAMP3 IDH3A ITIH3 GATC NCBP2 MAD2L1BP N4BP1 COMT MCFD2 SNRPB SQOR CYB561 ATG2A NIP7 WWP1 CHCHD3 EIF3J AIMP2 SIKE1 TRIP10 FHL5 CSRP1 DDAH2 STRN3 TPM2 LARGE1 GRPEL1 FDX1 BTG3 PRSS23 NDUFS6 ENY2 MED1 TUFM MEGF6 CSNK1D SUV39H2 EMG1 RBM5 FN1 RAD21 NDUFAF5 PA2G4

Column: Datasheet_1.xlsx-Con_Turquoise__gene_C1-Gene_Name
Caption: 2 . Genes assigned to each human or canine module are provided in the **Supplementary Sheets 1–11**  Click here for additional data file
Genes (918): NTAQ1 U2SURP CAPN2 RAE1 SNRPB THAP1 TBC1D31 AIMP2 RNF2 DRAM1 POLR3B DIS3 ANP32A BUB3 SCYL3 TEFM COL1A1 ARL6IP5 ZFR BAZ1A MYG1 AKAP13 RUSC1 NUP37 HAUS6 FKBP15 MSRA JUNB KCNMB1 ANXA11 COQ7 UTP20 HDAC2 RHBDF1 MCFD2 SUPT16H TBC1D22A CRIP1 KIF15 ELOC VAMP3 TIMM9 POLG2 RFC5 UBAP2L HINFP FIP1L1 DPM1 CDK5RAP1 DNAJB4 PRAF2 ZHX3 RANBP9 CKS2 ADCY7 MOCS3 RPF1 PAK1IP1 GABARAP SYNPO NRDC CIRBP DAP3 LMO4 NELFCD SELENOW TRIP10 EPHX1 HCFC2 ABR GATC RHOT2 UPF3B ITGB5 FOLR2 SFXN3 YIPF2 NEK2 STK26 ZRSR2 DDX17 TTI1 COL1A2 ENY2 TXNRD1 LAMB2 ITPKC DPT KHDRBS1 TXNL4A REXO5 CCT2 RUVBL2 TMX1 CSE1L LMAN1 MIS12 ABCE1 PRSS23 CKAP2 WDR62 ZDHHC13 ZMPSTE24 ACTA2 INSIG2 TTLL5 RASSF4 RPUSD2 PTCD3 YPEL5 POP5 SPOCK2 HPF1 ELAVL1 YES1 RAD21 MRPS30 PRPF3 SRP19 AMZ2 GABPA FKBP3 UTP6 CBX7 TPX2 RSF1 OPTN ATIC CYBC1 COL3A1 DLC1 SSH3 EMC1 SIDT2 ASF1A PLA1A WDR12 DMAC2 GAK VPS28 ZNF639 CEP85 PA2G4 PSMC3IP CCT4 LOXL2 ANGPTL2 PSMD11 FHL3 PPID IL13RA1 EIF3J TIMM8A NDUFS6 FBXO28 POLD3 EIF2S1 VRK1 COPS5 E2F3 AP1S2 EFCAB11 NSDHL CDCA4 WBP11 RRP1B PSMB7 SNRNP40 EIF3I ZFAND5 RAD54L DDAH2 NAT10 SYNCRIP FEZ1 ATP5MC1 MRPL44 SYNE1 APOD CENPA POLR2F ADD1 ARMCX1 LPP HMGB3 EIF4A3 SMC6 MTHFD1 EXOSC9 HNRNPR OSBPL11 KIF1C RARS1 RFC3 SPART SART3 APPBP2 IPPK METAP1 GRINA MRPS17 NFU1 WIPI1 TOMM70 TIGAR CASP3 TMEM106C CHMP2A ZNHIT3 CYCS UBE2E1 COPS3 DNAJA1 MIS18BP1 NUDT15 QTRT2 FHIP2B NOP2 SERINC1 ACOT13 RFC1 PDPN PLEKHO2 SLC25A5 MTO1 MAD2L1BP CLIC4 TIMM17A ADNP GADD45A RPA3 BUD31 DNTTIP2 NEIL3 TMEM33 ASPN BLM TPRKB VPS72 POLE3 SLC25A40 SMCHD1 SUV39H1 RRAS CHRDL1 PARP2 PEX13 PHF20L1 NAA15 PRPS1 FN1 PAPOLA SAE1 TFDP1 NFE2L1 GPN3 GNG12 MTNAP1 VPS39 PRPSAP2 TOMM22 SQOR CCNT2 TGFBR2 CEP43 RAB11B PDHX EIF2B3 RNASEH1 CDK16 SCP2 HSPH1 PCNA NCAPD3 VDAC2 TSPYL2 COX7A2L FOXO1 MRPL15 TACC2 SRSF7 STIP1 SERBP1 TUFM SLC5A6 MIIP PPP1R8 ORC6 PTTG1 SMPD1 ILK HNRNPD NR3C1 MFAP4 CDC23 GPATCH4 EZH2 RPP30 UNG IGFBP7 UMPS FEN1 DR1 PBXIP1 SLC25A13 CCNH ILF2 AASDHPPT CENPM ENTREP3 DDX23 TMEM230 PGM1 PHB2 TYMS DNAJA3 CTPS1 ERH IREB2 CCDC59 ZBED8 SIN3B TARS1 PSMB2 DEPDC1 SAXO6 PRIM2 TMPO NDUFAF4 ALG9 FTSJ1 WDR77 CDC7 ZW10 MRPS12 HERPUD1 IQGAP1 DDX39A SS18L1 IST1 ZWINT MED7 MRPS18B TEX30 SNRPD3 RBPJ BCOR UBXN8 HMGCR SLC35B1 CEP76 NHP2 SDF4 BGN ENOX2 LIFR AKIRIN1 PTPRM BRIX1 CWF19L1 CAST METAP2 CALD1 PSMB5 FKBP4 URB2 UBE2K POP7 MRTO4 CNOT6 ABCF1 STRN3 CMAS SRSF6 TOP1 MAFF PTRH2 NAA60 FUS PSMD8 NAP1L1 CTTN GNAI2 SMC1A LACTB2 TSN SERINC3 AURKB TPM2 NPM3 RSU1 SUV39H2 NUP133 RHEB GSTK1 PRKD3 RBM10 DDX46 CSTF3 CCT5 TRAF3IP2 TDG NUCLEOLIN TUBB MUC1 SAMD4A WDR43 TCEA2 OS9 EIF2S2 TMEM127 EMC8 CDKN3 BARD1 BLMH CDC25A TUBGCP4 ATOSB MOCS2 DNM1L BNIP1 ENOPH1 ATG7 SLIRP MPHOSPH6 TSC22D3 LTBP2 NIP7 AATF FGF7 RNFT1 MRGBP WEE1 SLC35F2 FANCI VPS13D LIMA1 HNRNPA2B1 PSIP1 ECM2 KLHL5 APLP2 PPA1 ODC1 CKAP5 PPP2R1B SDHB METTL9 FXN MSH2 TGM2 KDM1A MRPS27 WBP1L WWP1 NDUFA5 CAD TSC22D2 RBM15 FBL PDCD5 MRPL20 NDUFAF5 SNRPD1 NGDN USP10 SLC35A5 CRYL1 NUP43 PPRC1 SLC30A9 AHSA1 NUP160 ANP32E ZNHIT6 SRSF1 ATP5PB NFAT5 COMT MSH6 HSPA9 NUP107 MRPL19 DDX21 RSL24D1 VANGL1 MRPL24 FOXM1 G3BP1 EXOSC7 POSTN GEMIN6 MRPS28 RIOK2 GATA3 MNAT1 RAB23 ZFP64 NUP50 SSRP1 PCMTD2 CYB561 CTH APPL2 ACTR3B SMC4 NAE1 MED9 MRPL58 MRPL39 NASP PDCD11 PCOLCE SLC4A1AP CIAO1 ATP2B4 SS18 OSGEP MVP CSNK1D NFYA BRCA1 MRM2 POLH ACTL6A STUB1 HMGN1 EMG1 PSMC1 AIFM1 COL6A3 PSMC4 PARP12 NCBP2 RAD51 ERI2 ZFYVE21 THG1L SRSF3 MYO1C LRPPRC ITIH3 PDS5A NKRF NOP16 TOE1 CYB5R3 WRAP73 SLBP A2M SULF1 TUBD1 UBA2 ZDHHC7 KDM2A BRCA2 NDUFAF7 CALCOCO2 BUB1 MYL12A ATP5F1B CRY2 NCAPD2 FBN1 FAXDC2 FTSJ3 FBXO22 NDUFA9 RPA2 TOP2B POLA1 SEC24B EZH1 SSB MKKS NUP85 ATP5MC3 FGFR1 MTFR1 TMEM97 CCN2 EML4 TAF11 UTP3 PPP2R3C NUP93 KLF6 ELAC2 RNF14 FBLN5 KATNA1 DHX9 PITRM1 CCT6A PITPNA HK1 COL6A1 PIGF CDKN1A IDH3A SVEP1 NDRG4 PNO1 CCDC86 DCAF13 FIG4 NOL11 RAD1 MMP2 NUDC RAD51C PRSS8 ADAMTSL4 U2AF2 BTBD3 RPAP3 KIF11 NCAPG RDH11 ELP4 MYL12B AAK1 PODNL1 PRPF40A SNX2 POLR3F JUP CCNG1 RFX3 MCM7 IMMT CHMP1A SMG5 DPH2 SPARC PSMC2 SINHCAF LARS2 SEPHS1 ATG2A ZNF146 JAM3 MRPL18 ACTN4 TPST1 YIPF5 SNRPB2 SIKE1 RANGAP1 E2F2 DFFB S100A4 SUCLG1 QRSL1 ACTR6 CAMK2A ZC3H14 SARAF DET1 TLN1 DCPH1 LARGE1 NDRG1 TCF25 GEMIN2 TAGLN SKI PSME4 CNTRL DARS2 TNS1 NBR1 FAM114A1 CALHM2 HNRNPM RBM28 MTX2 CXADR BMP1 HEBP1 COL15A1 HIKESHI AUP1 EIF3H CHUK MRPS31 TMEM38B MYH9 ZNF688 SLC25A32 CCT8 RPS6KB1 FDX1 WASF2 SREK1 RNF13 RERE AHCY RRM2 DNM1 INTS12 PSMD14 RAB2A IPO4 NUP153 NSD2 PSMD3 EFEMP2 METTL3 IQCB1 DZIP1 SNX3 TACC1 TSPO PUM3 MED1 TRAK1 CSRP1 APEX2 RSL1D1 MED31 NONO MAP1LC3B MRPL35 HGSNAT PRKAG2 ITGA5 NSL1 DHX15 CILK1 MRPS7 JPT1 HSPA4 PNPLA2 PRPS2 FYCO1 NDFIP1 NCAPH PARP1 ELOA C1GALT1C1 CIAPIN1 TIMM10 TBC1D17 VPS37C C1R ORC1 PSMA3 FAM89B MACIR GSPT1 SIRT1 PUS7L ITCH PBK BIRC5 BCAS2 TRIT1 POLA2 PRNP HMGB2 UXT FAM3C ACACB EPAS1 RFC2 PNISR RBM5 KIDINS220 LIG3 HNRNPA0 HMBS TTF2 PIP4K2B WDR74 RUSC2 DPYSL3 TMEM9B AP2A2 PRMT5 DKK3 ADAMTS12 RYR3 SHCBP1 SLC35D1 BTG3 CHD3 COX5A GTPBP4 ANAPC10 CAVIN3 MAP3K12 MYBL2 DDX1 ORC4 LDAH S100A6 COPS6 MYL9 CD81 NUP205 LRRC8B CSTF1 GOLGB1 ANP32B ARSA CAVIN1 PSMD12 NDC1 U2AF1 CENPC NOL7 MCM10 SVIL FANCG RIN2 SPTAN1 LGALS1 MRPL46 GRK6 ACE CAPN1 TNFAIP2 GNL2 NSUN3 RIT1 OBI1 LSM12 WDCP TIMP3 INTS14 MMACHC CCNB2 RABAC1 EMP3 STMN1 BYSL KIF2C NDUFA8 PIKFYVE POLR1C DCN CASP2 PSME3 SERPINF1 N4BP1 SEC23B BZW2 RARA GINS3 PCSK7 C1D PMPCA AURKA LSM7 NUP88 TENM3 EXOC3 OXR1 EIF5A2 DYNLL1 PFKFB3 EXOSC8 TMA16 MYO1D ASAH1 NAA35 PFKL LSM3 ORC2 JCAD CD63 CDKN2C COMMD8 UTP18 PAK3 VAPB YTHDF3 CTSF AUNIP RANBP1 LGALS3 ANXA5 HCCS MEGF6 CCT3 TPMT JMJD6 SASH1 MRPL22 MED28 MBP NUSAP1 MLXIP SKIC3 IGFBP6 TOPBP1 RRM1 GRPEL1 DEK HSF2 PSMD4 SAP30BP CPSF6 PPM1G CHCHD3 CDCA8 RRP9 MFN1 FHL5 PSMB4 KIF23 MBD1 AGO3 CDC6 NXPH3 HNRNPF GMNN

Column: Datasheet_1.xlsx-Con_Yellow_gene_C2-Ensemble; Datasheet_1.xlsx-Con_Yellow_gene_C2-Gene_Name
Caption: 2 . Genes assigned to each human or canine module are provided in the **Supplementary Sheets 1–11**  Click here for additional data file
Genes (34): COX6A2 MB TNNC1 PRKCQ KLHL41 APOBEC2 PGAM2 TMOD1 TNNT2 MYL2 CACNA1S ART3 TCAP ATP2A1 RTN2 CKM RYR1 TNNC2 MYBPC2 CILP MYL3 ENO3 MYBPC1 TNNT3 ACTN2 MYOZ1 MYL1 DUSP26 ANKRD1 ARPP21 PYGM MYOZ2 PDLIM3 MYL11

Column: Datasheet_1.xlsx-Con_Blue_gene_C3-Ensemble; Datasheet_1.xlsx-Con_Blue_gene_C3-Gene_Name
Caption: 2 . Genes assigned to each human or canine module are provided in the **Supplementary Sheets 1–11**  Click here for additional data file
Genes (225): CD80 CD74 NFKBIA STAT5B MACF1 NR1H3 SESN1 HLA-DQA1 ATP6V0C RTP4 IRF8 TCIRG1 FCMR GRK3 SLC7A5 LYZ LAIR2 OAS2 COL2A1 NCOA1 MGAT4A FGR ATP6V1F LCK LY86 AK2 IRF9 CXCL10 PPARG BAZ2B RHOG C1QA PLXNC1 ATP6AP1 PLEK WDFY3 NFATC1 STAT3 PSMB9 GYPC LAIR1 IL15 IL6R CD86 PRCP PSMB8 SAMSN1 TLR7 MMP9 SRGN SLC39A8 LYST LAPTM5 GLUL ATP6V1B2 NUP155 ETS2 PIK3R1 SGK1 ITPKB GTF2H4 PTPRE RALB CLCN7 CREM ITGB2 AIF1 CD163 IFIT2 ELP1 CD37 ENG ALOX5 GIMAP4 SPP1 SLAMF7 UCP2 DSE RGL2 NDST2 IFFO1 F13A1 CYBB MGAT1 TRIB1 FCGR2B PLXNA2 CD48 SELL GNPTAB IRF1 PLAC8 CMTM6 CMKLR1 CAT ABLIM3 AGPAT3 CCL5 CTSK HNMT LGMN TCN2 PTGER4 TMEM140 GPR137B HCLS1 TAP2 CSF1R OAS1 TFEC EXT1 KMO IFNGR1 MRC1 GIT2 FMNL1 B2M PHF1 MTERF3 MX2 ADA2 TNFRSF14 RAB20 ACSL5 CSF3R RGS10 SELPLG MX1 TRPS1 MILR1 DEPP1 CTSS PHACTR2 GLRX IL1RN IFNG ITSN2 CASP4 BLVRA ATP6V1D ARHGDIB CHRNA5 IDO1 SH3BP5 PLXND1 SKAP1 SNX6 FNBP1 IL4R ARID4A IKZF3 SMPDL3A CST3 POLR1E IL18BP KIAA0930 SLA SIGLEC1 ITGB1 CCL18 ATP6V0E1 SH3BGRL IFIH1 ARSB PSAP IL18 SEMA4D UCHL5 RAC2 FAM117A GAA CSF2RA CYRIA ASNS XAF1 SRC RESF1 ACTN1 CTSB IL10 SERPINA1 POR IKBKB TLR4 ARHGAP17 LCP1 FCGRT DUSP6 TYROBP LXN IL16 IL6ST ARRB1 MAN1A1 ARID4B NLRP3 P2RX4 CTSH ALDH2 CD3D MAN1C1 EFHD2 CD38 THEMIS2 CD83 ANPEP LGALS9 NRP1 CBLB PTPN1 ABCC3 SAMHD1 TXNIP BIN2 APOC1 LAMP1 FCGR2A FUCA1 PLXDC2 RABEPK FCER1G ADGRE1 CCL4 FYB1 LGALS8

Column: Datasheet_1.xlsx-Con_Brown_gene_C4-Ensemble; Datasheet_1.xlsx-Con_Brown_gene_C4-Gene_Name
Caption: 2 . Genes assigned to each human or canine module are provided in the **Supplementary Sheets 1–11**  Click here for additional data file
Genes (48): IGFBP4 S1PR1 C3 COL4A2 KANK3 DNASE1L3 C7 IGF1 TEK PTPRB TCIM TFPI SELE PCDH12 AQP1 VWF P2RY14 MARCO ADGRF5 HP HSD11B1 MYCT1 EDNRB PECAM1 CLIC2 PLPP3 IL33 VASH1 GJA5 TIE1 MRTFB MTUS1 APLNR MECOM SELP ENTPD1 ACVRL1 ARAP3 KDR ACKR1 MALL C1S PSAT1 MYH11 SEMA3G TMEM204 TPPP3 PRKD2

Column: Datasheet_1.xlsx-Hubgenes_in_Consensus_modules-C2
Caption: 2 . Genes assigned to each human or canine module are provided in the **Supplementary Sheets 1–11**  Click here for additional data file
Genes (9): TNNC2 TNNT3 ACTN2 MYBPC1 TNNC1 MYL2 TCAP MYL1 MYBPC2

Column: Datasheet_1.xlsx-Hubgenes_in_Consensus_modules-C3
Caption: 2 . Genes assigned to each human or canine module are provided in the **Supplementary Sheets 1–11**  Click here for additional data file
Genes (18): RTP4 FCGR2B IL18 FCGR2A IFIT2 CD38 OAS2 OAS1 IRF1 MX2 IRF8 CD86 CXCL10 TLR7 IFIH1 MX1 SAMHD1 PSMB8

Column: Datasheet_1.xlsx-C1_canine_specific-Gene
Caption: 2 . Genes assigned to each human or canine module are provided in the **Supplementary Sheets 1–11**  Click here for additional data file
Genes (329): CASP2 APPL2 NTAQ1 NSUN3 ZC3H14 IQCB1 AGO3 HEBP1 RAD21 TMEM38B NDRG4 RNF13 SINHCAF SLC35A5 TPMT DNAJB4 HSPH1 MRGBP ECM2 TPST1 DPT ATG2A COL1A1 DCN CHRDL1 TPRKB TGFBR2 TOP1 VAPB MSRA WWP1 ZFP64 OBI1 FGFR1 EZH1 NRDC FHIP2B EMC1 NDUFA9 TMEM106C FBXO28 TSC22D3 FIP1L1 AP1S2 YIPF5 PRPSAP2 NBR1 YTHDF3 RAD1 OXR1 APEX2 TRAK1 PHF20L1 ACTR6 PPP2R1B JUP N4BP1 SRSF6 HMGN1 KLHL5 SS18 RSF1 CHMP2A POSTN INTS12 EXOSC9 PRPS2 TACC1 APPBP2 SLC5A6 MEGF6 WBP1L TBC1D31 KDM1A PARP2 DZIP1 NFYA PRKAG2 SASH1 MNAT1 HMGB3 SPART ADD1 FBXO22 VANGL1 AKIRIN1 PDHX NUP107 DNAJA3 CDK5RAP1 CTH COL1A2 NUP50 OS9 ZFAND5 DPYSL3 GNAI2 MBD1 SLC35F2 SLC25A32 RNASEH1 SEPHS1 TENM3 UPF3B MYL12B RNF2 PCSK7 POLR3F CIRBP NUP88 SPARC RIOK2 ADAMTSL4 FANCG ARL6IP5 TOP2B DDX46 METAP1 CPSF6 BMP1 PODNL1 DNM1 PCMTD2 ELAC2 SLC25A40 UBAP2L TSPYL2 IREB2 MED9 MAP3K12 MUC1 MPHOSPH6 NSDHL DAP3 ZRSR2 PBXIP1 AIFM1 CEP43 IMMT FHL3 EXOC3 SS18L1 BCOR MRPS31 CCDC59 CMAS TTLL5 KDM2A OSBPL11 TRIP10 GSPT1 TTI1 NDRG1 ZHX3 RPAP3 NDUFS6 SNX3 ASPN CYB561 ITPKC DNM1L SIRT1 PITRM1 MKKS HNRNPF TOMM70 LIFR RHEB ARSA POLD3 C1GALT1C1 IST1 DIS3 FEZ1 ACTR3B RPUSD2 SLC35B1 CDC23 ZW10 UBXN8 LIG3 PFKL SREK1 PSMD4 VPS37C SCP2 METTL9 EIF5A2 ZFYVE21 SCYL3 CDKN2C CILK1 DMAC2 PIP4K2B DDX23 SLC25A13 NAT10 LARGE1 BLMH SAP30BP PIGF RNF14 METTL3 SDF4 DR1 VPS28 CWF19L1 LMAN1 NELFCD TOE1 PAPOLA TCEA2 RPS6KB1 HSF2 TRIT1 INTS14 ENTREP3 GPATCH4 NDFIP1 HNRNPA0 FAM3C NXPH3 MIS12 HMBS RBM10 MLXIP RARA DCAF13 CALCOCO2 TDG GRK6 CSNK1D APOD ARMCX1 LAMB2 ENOX2 CIAO1 RAB11B ACACB SQOR RIN2 CTSF AMZ2 INSIG2 CASP3 CDK16 WDR62 SLC35D1 MFAP4 NAA35 MBP FAM114A1 KIDINS220 SIKE1 DFFB E2F2 UTP20 ACE CDKN1A SERINC3 ELOA PCOLCE MTO1 NFU1 ITIH3 NUDT15 SMC6 PRSS8 APLP2 GNL2 DARS2 METAP2 NFAT5 CBX7 PSMC1 PRKD3 U2AF2 LRRC8B BUB1 LMO4 ORC4 MFN1 MTFR1 MED1 POLR3B KATNA1 SPOCK2 PDCD11 JMJD6 BUD31 A2M LRPPRC YPEL5 QRSL1 TMX1 FHL5 PIKFYVE PUS7L MRM2 RANBP9 CRIP1 RHBDF1 PSMB4 SKI MMP2 IPPK ELP4 LARS2 U2AF1 CEP85 VPS72 NFE2L1 HDAC2 AASDHPPT SELENOW COL6A1 PSME4 SLC30A9 HCFC2 RBPJ COMMD8 RERE GABPA ENY2 MIIP BTG3 ANP32A RUSC1 BTBD3

Column: Datasheet_1.xlsx-C3_canine_specific-Gene
Caption: 2 . Genes assigned to each human or canine module are provided in the **Supplementary Sheets 1–11**  Click here for additional data file
Genes (70): ELP1 IDO1 DUSP6 IL18 TCN2 TLR4 GLUL ARHGAP17 GIMAP4 SESN1 MAN1C1 PLXNC1 PIK3R1 CAT RALB ARID4B IKBKB PTGER4 LGMN COL2A1 ENG LGALS8 IFNGR1 MX1 B2M APOC1 MX2 SAMHD1 ARID4A CHRNA5 CASP4 PHACTR2 NDST2 CBLB FAM117A IFIH1 IL15 STAT5B ALOX5 IL18BP PPARG SH3BGRL CTSB NCOA1 ALDH2 SPP1 TRPS1 CTSH ACSL5 AGPAT3 SLC39A8 SH3BP5 CSF1R CREM ABLIM3 PSAP CST3 SKAP1 BAZ2B SNX6 WDFY3 CD80 IFIT2 PSMB9 TXNIP GIT2 PSMB8 PLXNA2 P2RX4 IFFO1

Column: Datasheet_1.xlsx-C4_caninie_specific-Gene
Caption: 2 . Genes assigned to each human or canine module are provided in the **Supplementary Sheets 1–11**  Click here for additional data file
Genes (19): KDR TEK HP PCDH12 PRKD2 IGF1 HSD11B1 TPPP3 PTPRB KANK3 EDNRB GJA5 VWF ARAP3 APLNR IL33 MECOM SEMA3G S1PR1
